Paper: PMC10087122
Gene lists read by software from the paper's tables and supplementary files (Rummagene). Names were converted to human gene symbols, whatever the organism studied; row order is not kept.

Column: EJI-52-2006-s001.docx-0-Specificity
Caption: 6 and with our own DC‐expertise we designed this 26‐color flow cytometry panel (Fig. **S1**)  Supplementary Figure S1: Myeloid cell subset delineation.Supplementary Table 1. Markers for identification of myeloid cellsSupplementary Table 3: Antibody listSupplementary Table 4: List of single stains used for unmixing of fluorochromesSupplementary Figure S2. Antibody titrations for panel optimizationSupplementary Table 5: Panel IterationsSupplementary Table 6: Explanations for panel iterationsSupplementary Figure S3: Comparison of CCR7 staining in lymph node cells for panel optimization.Supplementary Figure S4: Comparison of CCR2 staining in lymph node cells for panel optimization.Supplementary Figure S5: Comparison of different antibodies and clones to gate LC for panel optimization.Supplementary Figure S6. Several preclearance steps were performed.Supplementary Figure S7: Selected fluorescent minus one (FMO) staining controls for optimizing the panel for skin‐draining lymph node cells.Supplementary Figure S8: Analysis of Ly‐6C+ monocytesSupplementary Figure S9: UMAP analysis of the final 26‐color flow cytometry panel on mouse skin‐draining lymph node cells.Supplementary Figure S10: Selected fluorescent minus one (FMO) staining controls for optimizing the panel for mouse ear skin.Supplementary Figure S11: UMAP analysis of the final 26‐color flow cytometry panel on mouse ear skin  Click here for additional data file
Genes (15): PTPRC, CD40, CD274, ITGAE, CSF1R, CD24, PDCD1LG2, CCR7, CD207, FCGR1A, CD4, XCR1, CCR2, CD19, BST2

Column: EJI-52-2006-s001.docx-3-Antigen
Genes (14): FCGR1A, CD4, CD274, CCR7, CD24, PDCD1LG2, CSF1R, CCR2, CD207, PTPRC, XCR1, CD19, CD40, ITGAE
